Gene lists read by software from the paper's tables and supplementary files (Rummagene). Names were converted to human gene symbols, whatever the organism studied; row order is not kept.

Genes (6): ABCC3, ATF1, CAV1, CCN2, SPRY1, TAB3
Column: fcell-12-1470875.nxml-TABLE_3-Validated_target

Genes (5): CCN2, FGF7, KLF13, KLF4, SOCS1
Column: fcell-12-1470875.nxml-TABLE_5-Validated_target

Paper: PMC11521927
